Source: Rummagene, which extracts columns of genes from supplementary tables. Genes are given as human symbols even where the study used another organism, and not in the table's order.

Genes (5): COMP, THBS1, THBS2, THBS3, THBS4
Column: mmc10.xlsx-Sheet1-Table_S7_Differential_expression_of_TSPs_in_colon_cancer_patients_with_different_stages_of_TCGA-COAD_based_on_wilicox_and_Kruskal-Wallis_analyses; mmc11.xlsx-Table_S2_GSEA-Unnamed_6

Genes (2055): A1BG, A2M, AAMP, ABCA1, ABCA8, ABCA9, ABCB1, ABCC4, ABCC9, ABHD2, ABI3BP, ABL2, ABRACL, ACAA2, ACADVL, ACAN, ACBD3, ACP5, ACTA2, ACTB, ACTG1, ACTG2, ACTN1, ACTN4, ACTR3, ACVR1, ACVRL1, ADAM12, ADAM28, ADAMDEC1, ADAMTS1, ADAMTS12, ADAMTS2, ADAMTS4, ADAMTS5, ADAMTS6, ADAMTS9, ADAMTSL3, ADAP2, ADCY3, ADD1, ADD3, ADGRA2, ADGRE5, ADGRF5, ADGRL3, ADH1B, ADI1, ADIRF, ADISSP, ADM, ADRM1, AEBP1, AFAP1, AGO2, AGO3, AGRN, AGT, AHI1, AHNAK2, AHSA1, AIP, AK3, AKAP12, AKIRIN1, AKR1A1, AKR1B1, AKR7A2, ALCAM, ALDH1A1, ALDH1A3, ALDH1B1, ALDH2, ALKAL2, ALKBH5, ALYREF, AMD1, AMIGO2, ANAPC16, ANAPC5, ANGPT1, ANGPT2, ANGPTL1, ANGPTL2, ANKH, ANKLE2, ANKRD12, ANKRD37, ANKRD50, ANLN, ANO1, ANOS1, ANP32A, ANP32B, ANP32E, ANTXR1, ANXA1, ANXA11, ANXA2, ANXA5, AOC3, AOPEP, AP2M1, AP2S1, APCDD1, APH1A, APLP2, APOD, APOE, APOL1, APOL2, APP, ARC, AREG, ARF1, ARF4, ARFGAP3, ARGLU1, ARHGAP1, ARHGAP10, ARHGAP15, ARHGAP18, ARHGAP29, ARHGAP42, ARHGDIB, ARHGEF12, ARHGEF17, ARHGEF7, ARID1A, ARID4A, ARID4B, ARID5A, ARID5B, ARIH1, ARL1, ARL4C, ARL6IP4, ARL6IP5, ARMCX3, ARPC2, ARPC5, ARPC5L, ARPP19, ARRDC3, ASAH1, ASAP1, ASPH, ASPN, ATF3, ATF4, ATL3, ATN1, ATP1B1, ATP1B3, ATP2A2, ATP2B1, ATP2B4, ATP5F1A, ATP5F1B, ATP5F1E, ATP5MC2, ATP5ME, ATP5MK, ATP5PB, ATP6V0B, ATP6V0E1, ATP6V1A, ATRAID, AVPR1A, AXL, AZIN1, B2M, B3GNT2, B4GALT5, BACE1, BAD, BAG3, BAMBI, BASP1, BAZ1A, BAZ1B, BBX, BCAM, BCAR1, BCAT1, BCL3, BCL6, BDP1, BEX3, BEX4, BGN, BHLHE22, BHLHE40, BHLHE41, BICC1, BIRC5, BIRC6, BLOC1S1, BLTP1, BMP1, BMP2, BMP4, BMP5, BMP7, BNC2, BOC, BOD1, BPGM, BRD2, BTF3, BTG1, BTG2, BTG3, C11orf96, C16orf89, C1QBP, C1QTNF1, C1QTNF6, C1R, C1S, C1orf198, C1orf21, C1orf54, C3, C5orf24, C6orf62, C7, CA12, CABIN1, CACYBP, CALD1, CALM1, CALM2, CALM3, CALR, CALU, CAMK2N1, CAMLG, CAP1, CAPG, CAPN6, CAPZA2, CAPZB, CARD16, CASK, CASP4, CAV1, CAV2, CAVIN1, CAVIN2, CAVIN3, CBLB, CBX1, CBX3, CBX5, CBX6, CCDC102B, CCDC107, CCDC186, CCDC3, CCDC34, CCDC50, CCDC6, CCDC68, CCDC71L, CCDC80, CCDC88A, CCL11, CCL13, CCL19, CCL2, CCL20, CCL21, CCL26, CCL4, CCL5, CCL7, CCL8, CCN1, CCN2, CCN4, CCN5, CCND1, CCND2, CCNL2, CCS, CCT2, CCT3, CCT4, CCT5, CCT6A, CCT7, CCT8, CD2, CD24, CD248, CD276, CD302, CD36, CD3D, CD44, CD46, CD47, CD52, CD55, CD63, CD69, CD74, CD81, CD82, CD83, CD9, CD99, CDC42BPA, CDC42EP1, CDC42EP3, CDC42EP5, CDH11, CDH6, CDK1, CDK2AP2, CDK4, CDKN1A, CDKN1B, CDKN1C, CDKN2B, CDKN2C, CEBPB, CEBPD, CEBPZ, CELF2, CEMIP, CEMIP2, CENPB, CENPF, CEP350, CERCAM, CFD, CFH, CFL2, CH25H, CHCHD10, CHD1, CHD3, CHD4, CHD9, CHI3L1, CHIC2, CHID1, CHL1, CHLSN, CHMP3, CHN1, CHODL, CHORDC1, CHPF, CHRDL1, CHRDL2, CHSY1, CIBAR1, CILP, CIRBP, CITED2, CKAP4, CKB, CKLF, CLDN1, CLEC11A, CLEC2B, CLIC1, CLIC4, CLIP1, CLK1, CLMN, CLMP, CLSPN, CLTB, CLU, CMC2, CMIP, CMPK1, CMTM3, CMYA5, CNBP, CNIH1, CNN1, CNN2, CNNM2, CNPY4, COL10A1, COL11A1, COL12A1, COL14A1, COL15A1, COL16A1, COL18A1, COL1A1, COL1A2, COL3A1, COL4A1, COL4A2, COL4A4, COL4A5, COL5A1, COL5A2, COL5A3, COL6A1, COL6A2, COL6A3, COL7A1, COL8A1, COL8A2, COL9A1, COLEC12, COMP, COMT, COPA, COPZ2, CORO1B, COTL1, COX17, COX20, COX4I2, COX5A, COX5B, COX6C, COX7A1, COX7A2, COX7B, COX7C, COXFA4, COXFA4L2, CP, CPE, CPEB4, CPED1, CPXM1, CRABP2, CREB3L1, CREBRF, CREM, CRIM1, CRIP1, CRIP2, CRISPLD1, CRK, CRYAB, CRYBG3, CSF1, CSGALNACT2, CSNK1E, CSPG4, CSRNP1, CSRP1, CSRP2, CST1, CST2, CST3, CSTB, CTBP2, CTHRC1, CTNNA1, CTNNAL1, CTSA, CTSC, CTSF, CTSH, CTSK, CTSL, CTSO, CTSS, CTSZ, CWF19L2, CXCL1, CXCL10, CXCL12, CXCL14, CXCL2, CXCL3, CXCL5, CXCL8, CXCL9, CXCR4, CXXC5, CYB5A, CYB5R3, CYBA, CYBRD1, CYC1, CYCS, CYFIP1, CYGB, DAAM1, DAB2, DACT1, DAP, DAPK3, DARS1, DAZAP1, DCN, DCP1A, DCTD, DCTN2, DDAH2, DDHD1, DDIT4, DDT, DDX18, DDX21, DDX24, DDX3X, DDX46, DDX5, DEFB1, DEK, DERL3, DES, DESI2, DHRS3, DIAPH2, DICER1, DIO2, DIXDC1, DKK2, DKK3, DLC1, DLG1, DLGAP4, DLL1, DMKN, DNAJA1, DNAJB1, DNAJC3, DNASE2, DNMT1, DPP7, DPT, DPYSL2, DPYSL3, DSEL, DST, DSTN, DUSP1, DUSP14, DUSP2, DUSP4, DUSP6, DUT, DYNC1H1, DYNC1I2, EBF1, EBPL, ECE1, ECM1, ECRG4, EDIL3, EDNRA, EDNRB, EEF1B2, EFCC1, EFEMP1, EFEMP2, EFHD1, EFHD2, EGFL6, EGFLAM, EGFR, EGLN3, EGR1, EGR2, EGR3, EHD2, EIF1, EIF3A, EIF3D, EIF3E, EIF3G, EIF3K, EIF4A2, EIF4B, EIF4EBP2, EIF4G1, EIF4G2, EIF4H, EIF5B, ELK3, ELL2, ELN, ELOVL5, EMC10, EMC4, EMD, EMID1, EMILIN1, EMP1, EMP2, EMP3, ENAH, ENC1, ENG, ENHO, ENO1, EPAS1, EPB41L1, EPB41L2, EPDR1, EPHA3, EPHX1, EPS8, EPSTI1, EPYC, ERGIC1, ERLEC1, ESD, ESYT2, ETS1, ETS2, ETV1, EVA1B, EXTL2, EZR, F10, F2R, F2RL2, F3, FABP4, FABP5, FADS1, FADS2, FAM107B, FAM114A1, FAM13A, FAM13C, FAM162B, FAM241A, FAM3C, FAM43A, FAP, FAT1, FAT4, FAU, FBLIM1, FBLN1, FBLN2, FBLN5, FBN1, FBXO32, FCGRT, FERMT2, FGD6, FGF2, FGF7, FGFR1, FGL2, FHL1, FHL2, FHL3, FHL5, FIBIN, FILIP1, FIS1, FJX1, FKBP10, FKBP11, FKBP14, FKBP2, FKBP5, FKBP7, FKBP9, FLNA, FLNB, FLOT1, FLRT2, FMO2, FMOD, FN1, FNBP1, FNDC1, FNDC3B, FOS, FOSB, FOSL2, FOXF1, FOXF2, FOXO3, FOXQ1, FOXS1, FRMD4A, FRMD6, FRY, FRZB, FSCN1, FST, FSTL1, FTH1, FTL, FUCA2, FUT8, FXR1, FXYD1, FXYD5, FYB1, FYN, FZD1, FZD8, G0S2, G3BP2, GABARAPL1, GADD45B, GADD45G, GADD45GIP1, GAPDH, GAS1, GAS6, GAS7, GASK1B, GBP2, GBP3, GCLM, GDF15, GEM, GFPT1, GFPT2, GGT5, GHITM, GJA1, GJA4, GJB2, GJC1, GLI3, GLIPR1, GLIS2, GLRX5, GLT8D1, GLT8D2, GLUD1, GLUL, GMFG, GNAI1, GNAI2, GNAI3, GNAQ, GNAS, GNB1, GNB2, GNB4, GNG11, GNL3, GOLGA2, GOLGA3, GOLIM4, GOLM1, GOLM2, GOPC, GPC1, GPC3, GPC6, GPNMB, GPX3, GPX4, GPX7, GPX8, GREM1, GREM2, GRK5, GRN, GRP, GSN, GSTM3, GSTO1, GTF2H5, GUCY1A2, GUCY1B1, GUK1, GULP1, GYPC, H1-0, H1-10, H1-2, H2AJ, H2AX, H2AZ1, H2AZ2, H3-3B, H4C3, HACD3, HAND1, HAPLN1, HAPLN3, HAS2, HCFC1R1, HDGF, HDLBP, HEBP1, HEG1, HEPH, HERPUD1, HES1, HES4, HES5, HEXB, HEXIM1, HEY1, HEYL, HHIP, HIC1, HIF1A, HIGD1B, HIKESHI, HILPDA, HINT1, HIP1, HIPK1, HIPK2, HLA-A, HLA-B, HLA-C, HLA-DPA1, HLA-DPB1, HLA-DRA, HLA-E, HLA-F, HMCN1, HMG20B, HMGB1, HMGB2, HMGN1, HMGN3, HMOX1, HNMT, HNRNPA2B1, HNRNPA3, HNRNPAB, HNRNPDL, HNRNPF, HNRNPH1, HNRNPH3, HNRNPK, HNRNPM, HNRNPUL1, HOOK3, HOPX, HP1BP3, HPGD, HRH2, HSD11B1, HSD17B10, HSD17B11, HSD17B2, HSP90AA1, HSP90AB1, HSP90B1, HSPA1A, HSPA1B, HSPA2, HSPA5, HSPA6, HSPA8, HSPB1, HSPB6, HSPB7, HSPD1, HSPG2, HSPH1, HTRA1, HTRA3, IARS2, ICAM1, ID1, ID2, ID3, ID4, IDH2, IER2, IER3, IER5, IER5L, IFI27, IFI27L2, IFI44L, IFI6, IFIT2, IFIT3, IFITM3, IFNAR1, IGF1, IGF1R, IGF2BP2, IGFBP2, IGFBP3, IGFBP4, IGFBP5, IGFBP6, IGFBP7, IK, IKBIP, IL11, IL1R1, IL24, IL33, IL34, IL6, IL6ST, IL7R, ILF2, ILK, IMP3, INAFM1, ING1, INPP4B, INSIG1, IQGAP1, IQGAP2, IRF1, IRF2BPL, IRS1, IRS2, ISG15, ISG20, ISLR, ISOC1, ISOC2, ISYNA1, ITGA1, ITGA11, ITGA2, ITGA4, ITGA5, ITGA7, ITGA8, ITGAV, ITGB1, ITGB5, ITIH5, ITM2A, ITM2B, ITPR2, ITPRIP, IVNS1ABP, JADE1, JAG1, JAK1, JAM3, JCHAIN, JDP2, JPT1, JTB, JUN, JUNB, JUND, KANK2, KCNJ8, KCNMB1, KCTD12, KCTD9, KDELR1, KDELR3, KDM5A, KDM5B, KDM6B, KGD4, KIAA0040, KIAA0930, KIAA1217, KIF20B, KIF26B, KIF5B, KIRREL1, KITLG, KLF2, KLF4, KLF7, KLF9, KLHL24, KLHL42, KLRB1, KMT2A, KMT2E, KNOP1, KPNA2, KRT10, KRT18, KRT19, KRT8, KTN1, LAMA2, LAMA4, LAMA5, LAMB1, LAMB2, LAMC1, LAMP1, LAP3, LAPTM4A, LASP1, LBH, LBR, LDHA, LDHB, LEF1, LGALS1, LGALS3, LGALS3BP, LGALS4, LGALS9, LGR4, LHFPL2, LHFPL6, LIF, LIFR, LIMA1, LIMCH1, LINGO1, LIX1L, LMAN1, LMAN2, LMCD1, LMNA, LMO7, LMOD1, LOX, LOXL1, LOXL2, LPAR1, LPL, LPP, LRIG1, LRP1, LRRC15, LRRC17, LRRC32, LRRC8A, LRRFIP1, LRRFIP2, LRRN4CL, LSAMP, LSM4, LSM5, LSP1, LTB, LTBP1, LTBP2, LTBP3, LTBP4, LUC7L3, LUM, LURAP1L, LUZP1, LXN, LY6H, LZTS1, MAB21L2, MACF1, MACROH2A1, MAF, MAF1, MAFB, MAGED1, MAN1A1, MAN1B1, MANF, MAP1B, MAP3K7CL, MAP4, MAP4K4, MAP7D1, MAP7D3, MAPKAP1, MAPKAPK2, MAPRE1, MAPRE2, MARCKS, MARCKSL1, MARVELD1, MAT2A, MATN2, MATN3, MCAM, MCC, MCL1, MCM3, MCM7, MCRIP1, MCUB, MDFIC, MDH2, MDK, MDM4, MEF2C, MEF2D, MEIS1, MEST, METAP2, METRNL, METTL9, MFAP4, MFAP5, MFGE8, MGAT1, MGAT5, MGLL, MGP, MGST3, MID1IP1, MIDN, MINDY2, MITF, MKI67, MKLN1, MKNK2, MLXIP, MMD, MME, MMP1, MMP11, MMP13, MMP19, MMP2, MMP23B, MMP3, MMP9, MORF4L2, MOXD1, MPST, MPZL1, MRC2, MRFAP1, MRGPRF, MRPL34, MRPL36, MRPL40, MRPS6, MSN, MT1A, MT1E, MT1F, MT1M, MT1X, MT2A, MTCH1, MTHFD2, MTUS1, MX1, MXI1, MXRA5, MXRA7, MXRA8, MYADM, MYC, MYCBP2, MYH10, MYH11, MYH9, MYL12A, MYL6, MYL9, MYLIP, MYLK, MYO10, MYO1B, MYO1C, MYO1E, MYO6, MYOCD, MYOF, MZB1, MZT2B, NAA50, NAB1, NABP1, NACA, NAMPT, NANS, NARS1, NASP, NAV1, NBL1, NCAM1, NCAM2, NCK2, NCKAP1, NCOA7, NCOR1, NCOR2, NDFIP1, NDRG1, NDUFA6, NDUFAB1, NDUFB1, NDUFB10, NDUFB7, NDUFB9, NDUFC1, NDUFS2, NDUFS5, NDUFS6, NDUFS8, NDUFV1, NDUFV2, NEGR1, NES, NET1, NEU1, NEURL1B, NEXN, NFATC2, NFIA, NFIB, NFIL3, NFKB1, NFKBIA, NFKBIZ, NFYB, NGFR, NICOL1, NID1, NID2, NNMT, NOP53, NOP56, NOTCH1, NOTCH3, NOVA1, NPTN, NR2F1, NR2F2, NR2F6, NR4A1, NR4A2, NR4A3, NRARP, NRBF2, NRBP1, NRG1, NRP1, NSG1, NT5DC2, NT5E, NTM, NTMT1, NTN4, NUCB2, NUCKS1, NUDT1, NUDT3, NUDT4, NUMA1, NUPR1, NUSAP1, NUTF2, NXN, OAF, OAZ2, ODC1, OGA, OGN, OLFML2A, OLFML2B, OMD, OPTN, OS9, OSBPL1A, OSR2, OSTC, OSTF1, OSTM1, P2RY1, P2RY14, P3H1, P3H3, P4HA1, P4HA2, P4HB, PABPC1, PAG1, PALLD, PAM, PAPPA, PAPSS2, PARM1, PARP1, PARVA, PBRM1, PBX3, PBXIP1, PCBP1, PCDH18, PCDH7, PCF11, PCM1, PCNA, PCOLCE, PCYOX1, PDCD10, PDCD4, PDE1A, PDE3A, PDE4D, PDE5A, PDGFA, PDGFC, PDGFD, PDGFRA, PDGFRB, PDIA3, PDIA4, PDIA6, PDK4, PDLIM1, PDLIM3, PDLIM4, PDLIM5, PDLIM7, PDPN, PDXK, PEAK1, PER3, PERP, PFDN5, PFN1, PGF, PGM1, PGM2L1, PGP, PHB2, PHC2, PHGR1, PHIP, PHLDA1, PHLDA2, PHLDA3, PHLDB2, PHPT1, PI15, PI16, PICALM, PIGR, PIK3IP1, PIK3R1, PIM3, PINK1, PITX1, PKDCC, PKM, PLA2G2A, PLAAT4, PLAC9, PLAGL1, PLAT, PLAU, PLBD1, PLBD2, PLCE1, PLEC, PLEKHA5, PLEKHH2, PLEKHH3, PLEKHO1, PLIN2, PLIN3, PLN, PLOD2, PLP2, PLPP1, PLPP4, PLPPR4, PLS3, PLSCR1, PLSCR4, PLTP, PLXDC1, PLXDC2, PMAIP1, PMEPA1, PMP22, PNPLA2, PNRC1, PODN, POGLUT3, POLR2K, POLR2L, POMP, POR, POSTN, PPFIBP1, PPIB, PPIC, PPM1G, PPP1CC, PPP1R10, PPP1R12A, PPP1R12B, PPP1R14A, PPP1R14B, PPP1R15A, PPP1R18, PPP2R5E, PPP3CA, PRCP, PRDM1, PRDX4, PRDX5, PREB, PRICKLE1, PRKAR2B, PRKDC, PRKG1, PRNP, PROS1, PRPF6, PRRC2B, PRRX1, PRRX2, PRUNE2, PRXL2A, PSAP, PSD3, PSIP1, PSMA5, PSMA7, PSMB6, PSMC3, PSMD11, PSMD2, PSMD7, PSME1, PTCH1, PTEN, PTGDS, PTGER2, PTGER3, PTGER4, PTGES, PTGFR, PTGFRN, PTGIS, PTGS2, PTK2, PTK7, PTMA, PTMS, PTN, PTP4A1, PTP4A3, PTPN1, PTPN12, PTPRC, PTPRE, PTPRG, PTPRK, PTTG1, PTTG1IP, PUF60, PURB, PXK, PYCARD, PYCR1, QPRT, QSOX1, RAB11B, RAB13, RAB21, RAB2A, RAB31, RAB32, RABAC1, RABGAP1, RAC1, RAD21, RAD23A, RAI14, RALA, RALBP1, RAMP1, RAN, RANBP1, RANBP2, RAP1A, RAP2A, RAP2B, RAPGEF2, RARRES1, RARRES2, RASAL2, RASD1, RASL12, RBBP6, RBM17, RBMS3, RBP1, RBP4, RBP5, RBPMS, RCAN2, RCN1, RCN2, RDH10, RDX, REL, RERG, RERGL, REV3L, RFLNB, RGCC, RGS1, RGS10, RGS16, RGS3, RGS4, RGS5, RHEB, RHOA, RHOB, RHOC, RHOG, RHOQ, RIF1, RIN2, RNASEH2C, RND3, RNF152, RNF213, RNF217, ROBO1, ROBO2, ROCK1, ROCK2, RORA, RPAP2, RPL10, RPL10A, RPL11, RPL12, RPL13, RPL13A, RPL18, RPL18A, RPL19, RPL21, RPL22, RPL22L1, RPL23, RPL23A, RPL24, RPL26, RPL27, RPL27A, RPL28, RPL32, RPL34, RPL35, RPL35A, RPL36, RPL36AL, RPL37A, RPL38, RPL39, RPL5, RPL6, RPL7, RPL8, RPL9, RPLP0, RPLP1, RPLP2, RPN2, RPS10, RPS11, RPS12, RPS13, RPS14, RPS15, RPS15A, RPS16, RPS17, RPS18, RPS19, RPS21, RPS24, RPS25, RPS26, RPS27, RPS27A, RPS28, RPS29, RPS3A, RPS6KA5, RPS7, RPS8, RPS9, RPSA, RRAS, RRBP1, RSBN1L, RSL24D1, RSU1, RTL8C, RUNX1, RUNX1T1, RYBP, S100A10, S100A11, S100A13, S100A16, S100A4, S100A6, S1PR3, SACK1D, SAMD11, SAMHD1, SAR1A, SASH1, SAT1, SBDS, SCAND1, SCARA5, SCARB2, SCARF2, SCD, SCG5, SCN1B, SCN7A, SCPEP1, SCRG1, SDC1, SEC11A, SEC11C, SEC24D, SEC31A, SEC61A1, SEC61B, SEC61G, SEC62, SELENBP1, SELENOF, SELENOK, SELENOM, SELENOP, SELENOS, SELENOT, SELENOW, SEMA3C, SEMA5A, SEMA5B, SERF2, SERP1, SERPINB1, SERPINB6, SERPINE1, SERPINE2, SERPINF1, SERPING1, SERPINH1, SERPINI1, SERTAD1, SESTD1, SFRP1, SFRP2, SFRP4, SGCB, SGCD, SGMS2, SH3BGRL, SH3BGRL3, SH3BP5, SH3D19, SH3GL1, SH3GLB1, SH3KBP1, SH3PXD2A, SHISA2, SHISA3, SIL1, SIVA1, SKA2, SKAP2, SKI, SKIL, SKP1, SLC12A2, SLC16A1, SLC1A5, SLC20A1, SLC25A3, SLC25A37, SLC25A4, SLC25A5, SLC25A6, SLC29A1, SLC38A10, SLC38A2, SLC39A1, SLC39A7, SLC40A1, SLC46A3, SLC4A7, SLC52A2, SLC6A6, SLC7A2, SLC8A1, SLCO3A1, SLFN5, SLIRP, SLIT3, SLITRK6, SLMAP, SMAP1, SMAP2, SMARCA2, SMARCB1, SMARCC1, SMC1A, SMC2, SMC3, SMC4, SMC6, SMCHD1, SMDT1, SMIM10, SMIM10L1, SMIM14, SMOC2, SMPDL3A, SMTN, SNAI2, SNCG, SNED1, SNRNP70, SNRPB, SNRPC, SNRPG, SOCS1, SOCS3, SOD1, SOD3, SON, SORBS1, SORBS2, SORBS3, SORT1, SOX11, SOX4, SOX6, SPARC, SPARCL1, SPATS2L, SPEN, SPHK1, SPOCK1, SPON1, SPON2, SPOP, SPRY1, SPRY2, SPRY4, SPSB1, SPTAN1, SPTBN1, SPTY2D1, SQOR, SQSTM1, SRGAP1, SRGN, SRPX, SRPX2, SRRM1, SRSF10, SRSF3, SRSF4, SRSF5, SRSF7, SSBP2, SSBP4, SSC5D, SSH1, SSR2, SSR3, SSR4, SSRP1, STAT2, STC1, STEAP1, STEAP4, STIP1, STK38L, STMN2, STOM, STRA6, STRAP, STUB1, STXBP5, SULF1, SULF2, SUN2, SUPT16H, SURF4, SUSD6, SUZ12, SVEP1, SYDE1, SYF2, SYNCRIP, SYNE1, SYNE2, SYNM, SYNPO, SYNPO2, SYPL1, SYTL2, TACC1, TAF10, TAGLN, TAGLN2, TANK, TAP1, TAPBP, TAX1BP1, TBC1D1, TBC1D23, TBCB, TBX2, TBX3, TCEAL8, TCEAL9, TCF4, TCIM, TCP1, TDO2, TEAD3, TENT5C, TES, TFF3, TFPI, TFPI2, TGFB1, TGFB1I1, TGFB2, TGFBI, TGFBR1, TGFBR2, TGFBR3, TGIF1, TGM2, THBD, THBS1, THBS2, THBS4, THY1, TIMM17A, TIMP1, TIMP2, TIMP3, TINAGL1, TIPARP, TJP1, TK1, TKT, TLCD2, TLE4, TLN1, TM2D2, TM4SF1, TMED1, TMED10, TMED4, TMED9, TMEM100, TMEM106C, TMEM109, TMEM119, TMEM132A, TMEM158, TMEM167A, TMEM176A, TMEM176B, TMEM179B, TMEM208, TMEM258, TMEM45A, TMEM47, TMEM9B, TMSB10, TMSB4X, TMT1A, TMTC1, TNC, TNFAIP2, TNFAIP3, TNFAIP6, TNFAIP8, TNFRSF11B, TNFRSF12A, TNFRSF17, TNFSF10, TNFSF11, TNFSF13B, TNRC6B, TNRC6C, TNS1, TNS2, TNS3, TNXB, TOB1, TOB2, TOMM20, TOMM7, TOP2A, TP53I3, TPBG, TPD52L2, TPI1, TPM1, TPM2, TPM3, TPM4, TPP1, TPPP3, TPX2, TRA2A, TRAM1, TRIB2, TRIL, TRIM28, TRIM47, TRIP6, TRPA1, TRPC6, TSC22D1, TSC22D3, TSHZ2, TSLP, TSPAN11, TSPAN4, TSPAN5, TSPAN9, TSPO, TSPYL2, TSR3, TTC3, TTYH3, TUBA1A, TUBA1B, TUBA1C, TUBB, TUBB4B, TUSC3, TWIST1, TWIST2, TXN, TXNDC17, TXNIP, TYMP, TYMS, UACA, UBA2, UBAC2, UBALD2, UBC, UBE2C, UBE2D2, UBE2E1, UBE2M, UBE2N, UBE2S, UBL3, UBXN1, UBXN4, UFM1, UGCG, UGDH, UGP2, UNC5B, UQCR11, UQCRB, UQCRC1, UQCRH, USO1, USP16, USP47, UTRN, VAMP5, VASN, VASP, VCAM1, VCAN, VCL, VDAC2, VEGFB, VEZT, VGLL4, VIM, VMP1, VPS29, VPS51, VSIR, VSTM4, VWA1, WAC, WARS1, WASF2, WASHC3, WBP4, WDR1, WFDC1, WFDC2, WIPF1, WNK1, WNT2, WNT2B, WNT4, WNT5A, WTIP, WWTR1, XAF1, XPO1, XRCC5, XRCC6, YAP1, YBX1, YBX3, YES1, YIF1A, YIPF2, YIPF3, YME1L1, YPEL2, YPEL3, YPEL5, YTHDC1, YWHAE, YWHAH, YWHAQ, YWHAZ, ZBTB10, ZBTB16, ZBTB20, ZBTB38, ZBTB7A, ZC3H12A, ZC3HAV1, ZCCHC24, ZFAND5, ZFHX3, ZFHX4, ZFP36, ZFP36L1, ZFP36L2, ZMAT3, ZNF106, ZNF24, ZNF281, ZNF331, ZNF703, ZNHIT1, ZYX
Column: mmc18.xlsx-Table_S9_Degs_Pseudotime-Table_S15_Genes_closely_related_to_pseudo-time

Genes (507): ABCA1, ACE2, ACKR1, ACKR2, ACKR3, ADCYAP1, ADGRG5, ADGRL1, ADM, ADM2, ADORA1, ADORA2B, ADRB2, AGRN, AGT, ANGPT2, ANXA1, APELA, APLNR, APOA1, APOB, APOE, APP, AR, ARTN, ASIP, ATP6AP2, AXL, BDNF, BMP2, BMP7, BMP8B, BSG, BTC, BTLA, C3, C4A, C5, C5AR1, CADM1, CADM3, CALCA, CCL1, CCL11, CCL19, CCL2, CCL21, CCL22, CCL24, CCL25, CCL3, CCL3L1, CCL4, CCL4L2, CCL5, CCL7, CCL8, CCN6, CCR1, CCR10, CCR2, CCR3, CCR4, CCR5, CCR6, CCR7, CCR8, CCRL2, CD160, CD1D, CD2, CD200, CD226, CD27, CD28, CD36, CD40, CD40LG, CD44, CD46, CD47, CD48, CD52, CD55, CD6, CD70, CD72, CD74, CD80, CD8A, CD96, CD99, CDH1, CDH2, CDH3, CDH5, CDH6, CDH7, CEACAM1, CEACAM5, CEACAM6, CEACAM8, CER1, CLEC2B, CLU, CMKLR1, CMKLR2, COL10A1, COL11A1, COL11A2, COL12A1, COL13A1, COL14A1, COL15A1, COL16A1, COL17A1, COL18A1, COL19A1, COL1A1, COL1A2, COL20A1, COL21A1, COL22A1, COL24A1, COL27A1, COL28A1, COL2A1, COL3A1, COL4A1, COL4A2, COL4A3, COL4A4, COL4A5, COL4A6, COL5A1, COL5A2, COL5A3, COL6A1, COL6A2, COL6A3, COL6A5, COL6A6, COL7A1, COL8A1, COL8A2, COL9A1, COL9A2, COL9A3, COPA, CORT, CRLF2, CRTAM, CSF1, CSF1R, CSF2, CSF3, CSPG4, CTLA4, CX3CR1, CXADR, CXCL1, CXCL10, CXCL11, CXCL12, CXCL13, CXCL14, CXCL17, CXCL2, CXCL3, CXCL5, CXCL8, CXCR1, CXCR2, CXCR3, CXCR6, DHH, DLL1, DLL3, DLL4, DPP4, DRD1, DRD2, DRD4, DRD5, DSC2, DSCAM, DSG1, DSG2, EDA, EDN2, EFNA1, EFNA2, EFNA3, EFNA4, EFNA5, EFNB2, EGF, EGFR, EPHA1, EPHA2, EPHA3, EPHA4, EPHB1, EPHB2, EPHB3, EPHB4, EPHB6, EPOR, ERBB2, ERBB3, ERBB4, EREG, ESAM, ESR1, ESR2, F10, F11R, F2, FAM3C, FAS, FBN1, FCER2, FCGR2A, FFAR2, FGF1, FGF10, FGF17, FGF18, FGF19, FGF2, FGF3, FGF7, FGFR1, FGFR2, FGFR3, FLT1, FLT3, FLT4, FN1, FPR2, FPR3, FRZB, FTH1, FTL, GAST, GCG, GDF11, GDF9, GDNF, GH1, GLP2R, GLRA2, GP1BA, GPR15, GPR15LG, GPR19, GPR37, GPR37L1, GPR42, GRIN2A, GRIN2B, GRIN2D, GRN, GUCY2C, HGF, HLA-A, HLA-B, HLA-C, HLA-DPA1, HLA-DPB1, HLA-DQB2, HLA-DRB1, HLA-E, HLA-F, HLA-G, HTR1D, HTR1F, HTR2A, HTR2B, HTR2C, HTR3A, HTR3C, HTR3E, HTR4, HTR7, ICAM1, ICAM2, ICAM3, ICAM4, IDE, IFNE, IFNG, IFNL1, IGF1, IGF2, IGFBP3, IGFL1, IGFL2, IGFL3, IHH, IL13, IL16, IL1B, IL24, IL37, IL4, IL6, INSL3, JAG1, JAM2, JAM3, KDR, KIR2DL3, KISS1, KIT, KLRB1, KLRG2, KNG1, L1CAM, LAIR1, LAMA3, LAMC1, LAMP1, LCN2, LEFTY1, LEFTY2, LEP, LGALS3, LGALS9, LGR4, LGR5, LILRA4, LRP1, LRP5, LRP6, LRPAP1, LTA, LTBR, MADCAM1, MDK, MERTK, MET, MIF, MST1, MSTN, NAMPT, NCAM1, NCR3, NECTIN1, NECTIN2, NGF, NGFR, NMU, NOTCH1, NOTCH2, NOTCH3, NOTCH4, NPR1, NPR2, NPR3, NR3C1, NRG1, NRG2, NRP1, NRP2, NRTN, NTN1, NTRK1, NTRK2, NTS, NTSR1, OPRL1, OXT, PDCD1, PDGFA, PDGFB, PDGFRA, PDGFRB, PECAM1, PF4, PGR, PGRMC2, PLA2G2A, PLAU, PLAUR, PLD2, PLXNB1, PLXNB2, PLXNC1, PODXL, POMC, PPARG, PPBP, PRL, PROC, PROS1, PTGER1, PTGER2, PTGER3, PTGER4, PTGFR, PTGIR, PTHLH, PTN, PTPRC, PTPRS, PVR, PYY, RAMP3, RBP4, RELN, RLN1, RLN2, RNASET2, ROBO3, RORB, ROS1, RSPO1, RSPO2, RSPO3, RXFP4, SAA1, SCGB3A1, SCT, SELE, SELL, SELP, SEMA3E, SEMA4A, SEMA7A, SFRP1, SFRP2, SFRP4, SHH, SIRPA, SLIT1, SLIT2, SPP1, SSTR1, SSTR2, SSTR3, TAC1, TBXA2R, TEK, TF, TFF1, TFRC, TGFB1, TGFB2, TGFB3, THBS1, THRA, THRB, THY1, TIGIT, TIMP1, TNC, TNF, TNFRSF10A, TNFRSF10B, TNFRSF10C, TNFRSF11B, TNFRSF13B, TNFRSF13C, TNFRSF17, TNFRSF1A, TNFRSF1B, TNFRSF21, TNFRSF8, TNFSF10, TNFSF11, TNFSF12, TNFSF14, TNFSF15, TNFSF18, TNFSF4, TNFSF9, TREML2, TSLP, TTR, TULP1, TYRO3, TYROBP, UNC5B, UNC5C, VCAM1, VDR, VEGFA, VEGFD, VGF, VIP, VSTM1, WIF1, WNT11, WNT16, WNT2, WNT2B, WNT3, WNT3A, WNT4, WNT5A, WNT5B, WNT7A, WNT7B, WNT9A, XCL1, XCR1
Column: mmc20.xlsx-means-Unnamed_4; mmc21.xlsx-pvalues-Unnamed_4

Genes (509): ACKR1, ACKR3, ACKR4, ADCYAP1R1, ADGRE5, ADGRG3, ADGRG5, ADGRV1, ADM, ADRA1D, ADRA2A, ADRA2B, ADRA2C, ADRB1, ADRB2, ADRB3, AGER, AGRN, AGTR1, AGTR2, AIMP1, ALCAM, ALK, AMH, ANGPT1, ANGPT4, ANTXR1, APLN, APLNR, APOA1, APOBR, APP, AR, AREG, ARF1, AVPR1A, AXL, BAG6, BDNF, BMP2, BMP4, BMP5, BMP6, BMP7, BMP8A, BMPR1A, BST2, BTC, C3AR1, C5AR1, C5AR2, CADM1, CADM3, CADM4, CAMP, CCL11, CCL13, CCL14, CCL15, CCL17, CCL18, CCL19, CCL2, CCL20, CCL23, CCL26, CCL27, CCL28, CCL3, CCL3L1, CCL4, CCL4L2, CCL5, CCL7, CCL8, CCR1, CCR10, CCR2, CCR3, CCR4, CCR5, CCR7, CCR8, CCR9, CD177, CD1D, CD200R1, CD209, CD22, CD226, CD24, CD244, CD274, CD276, CD34, CD36, CD38, CD40LG, CD44, CD47, CD58, CD70, CD80, CD83, CD86, CD96, CDH2, CDH3, CDH5, CDH6, CDH7, CEACAM1, CEACAM5, CEACAM6, CEACAM8, CELSR2, CELSR3, CER1, CLCF1, CLEC2D, CNR1, CNR2, CNTF, CNTN1, COLEC12, COPA, CR2, CRIPTO, CSF1, CSF1R, CSF2, CSF3, CSF3R, CX3CL1, CXCL1, CXCL12, CXCL16, CXCL5, CXCL6, CXCL8, CXCL9, CXCR1, CXCR2, CXCR3, CXCR4, CXCR5, CYSLTR1, CYSLTR2, DAG1, DCC, DDR1, DKK1, DKK2, DLL3, DLL4, DPP4, DSC2, DSC3, DSG2, EDA2R, EDAR, EDNRA, EFNA3, EFNA4, EFNA5, EFNB1, EFNB2, EFNB3, EGF, EGFR, ENHO, ENTPD1, EPB41L1, EPHA1, EPHA2, EPHA3, EPHA4, EPHA7, EPHB1, EPHB2, EPHB3, EPHB4, ERBB3, ERBB4, ERFE, ESAM, ESR1, ESR2, F11R, FAM3C, FAS, FASLG, FCRL4, FGF19, FGF20, FGF22, FGF23, FGF9, FGFR1, FGFR2, FGFR3, FGFR4, FGFRL1, FLT1, FLT3LG, FLT4, FPR1, FPR2, FPR3, FRZB, GAL, GAS6, GCG, GCGR, GDF10, GDF11, GDF3, GDF5, GDF6, GDF7, GDNF, GHR, GHRL, GLG1, GPER1, GPI, GPR15LG, GPR17, GPR35, GPR55, GPRC5B, GPRC5D, GRIN2B, GRIN2C, GRN, GUCA2A, GUCA2B, HAVCR2, HBEGF, HEBP1, HFE, HGF, HHIP, HLA-E, HRH1, HRH2, HRH4, ICOS, IDE, IGF1, IGF1R, IGF2R, IGFLR1, IHH, IL10, IL11, IL13, IL13RA2, IL15, IL16, IL17C, IL17F, IL18, IL19, IL1A, IL1B, IL1RAPL1, IL1RN, IL2, IL20, IL22, IL24, IL26, IL33, IL34, IL37, IL4, IL5, IL6, INSL3, INSL5, ITGAL, JAG1, JAG2, JAM3, KDR, KIR2DL1, KIR2DL3, KIR3DL1, KIR3DL2, KISS1R, KITLG, KLRC1, KLRC2, KLRF1, KLRG1, L1CAM, LCK, LDLR, LEPR, LGALS9, LGR4, LGR6, LIF, LILRB1, LILRB2, LILRB4, LRP1, LRP8, LSR, LTB, LTB4R, LTBR, MARCO, MC1R, MERTK, MET, MIF, MRC1, MRC2, MS4A4A, MST1R, MSTN, NAMPT, NCAM1, NCR3LG1, NDP, NECTIN1, NECTIN2, NECTIN3, NECTIN4, NELL2, NETO2, NGFR, NMUR1, NMUR2, NODAL, NOTCH1, NOTCH2, NOTCH3, NOTCH4, NPPC, NPY1R, NPY5R, NR1H2, NR1H3, NR1H4, NR1I2, NR3C1, NR3C2, NRG1, NRG4, NTN1, NTN4, NTRK1, NTRK2, NTRK3, NTS, OGN, OPRD1, OPRM1, OSM, OXER1, OXTR, P2RY6, P4HB, PDCD1LG2, PDGFC, PDGFD, PDGFRA, PDGFRB, PGF, PGR, PILRA, PLAUR, PLXND1, PNOC, PODXL2, PPARA, PPARD, PPARG, PPIA, PRL, PRLR, PROCR, PSAP, PTGDR, PTGDR2, PTGER4, PTH1R, PTN, PTPRK, PTPRR, PTPRS, PTPRZ1, RARRES2, REN, RIPK1, ROBO1, ROBO2, ROR1, ROR2, RORA, RORC, RPS19, RSPO1, RSPO2, RSPO3, RXFP1, RXFP4, SCARA5, SELE, SELL, SELPLG, SEMA3A, SEMA3C, SEMA3F, SEMA4C, SEMA4D, SEMA4G, SEMA6A, SEMA6D, SEMA7A, SFRP1, SFRP2, SFRP4, SHH, SIGLEC10, SIGLEC15, SIRPA, SIRPG, SLAMF1, SLC1A5, SLC22A17, SLC7A1, SMO, SORL1, SORT1, SOSTDC1, SST, SSTR1, SSTR2, SSTR3, STRA6, SUSD2, TACR1, TACR2, TAFA1, TEK, TF, TFF1, TFR2, TGFA, TGFB1, TGFBR3, THBD, THBS2, THRB, TIGIT, TLR8, TMEM219, TNF, TNFRSF10D, TNFRSF11A, TNFRSF12A, TNFRSF14, TNFRSF17, TNFRSF18, TNFRSF1A, TNFRSF1B, TNFRSF25, TNFRSF4, TNFRSF9, TNFSF10, TNFSF11, TNFSF13B, TNFSF8, TNFSF9, TYRO3, UNC5A, UNC5B, VDR, VEGFA, VEGFB, VEGFC, VIPR1, VIPR2, VLDLR, VSIR, VSTM1, WIF1, WNT10A, WNT11, WNT16, WNT2, WNT2B, WNT3, WNT3A, WNT4, WNT5A, WNT5B, WNT6, WNT7A, WNT7B, WNT9A, XCL1, XCL2, XPR1, YARS1
Column: mmc20.xlsx-means-Unnamed_5; mmc21.xlsx-pvalues-Unnamed_5

Paper: PMC11140486
